Paper: PMC3099361
Gene lists read by software from the paper's tables and supplementary files (Rummagene). Names were converted to human gene symbols, whatever the organism studied; row order is not kept.

Column: jclinpath85621.nxml--Unnamed_0
Caption: T algorithm was used to predict possible target genes of the identified key miRNAs (**table 5**)  Potential targets for miRNA-675, miR-139-3p and miR-335ENSG00000181638ENSG00000167363ENSG00000188385ENSG00000100427ENSG00000125492ENSG00000179087ENSG00000078114ENSG00000213865ENSG00000103184ENSG00000116731ENSG00000182010ENSG00000025800ENSG00000109079ENSG00000119547ENSG00000156687ENSG00000151611
Genes (16): BARHL1 FN3K GLI4 JAKMIP3 KPNA6 MGAM MLC1 MMAA NEBL ONECUT2 PRDM2 RTKN2 SEC14L5 TNFAIP1 UNC5D ZFP41

Column: jclinpath85621.nxml--Ensemble_gene_ID
Genes (14): BARHL1 FN3K JAKMIP3 KPNA6 MLC1 MMAA NEBL ONECUT2 PRDM2 RTKN2 SEC14L5 TNFAIP1 UNC5D ZFP41
